Paper: PMC11670086
Source: Rummagene, which extracts columns of genes from supplementary tables. Genes are given as human symbols even where the study used another organism, and not in the table's order.

Column: pnas.2421485121.sd04.xlsx-Hmonotropa_plastid_KU878156_1ba-Unnamed_4
Genes (9): CAT, DOCK11, FBN2, GAA, GCA, GGT1, ITGA2B, QPCT, TBX1

Column: pnas.2421485121.sd04.xlsx-Hmonotropa_mitochondrion_MK9908-Unnamed_4; pnas.2421485121.sd04.xlsx-Hmonotropa_mitochondrion_MK9908-Unnamed_11
Genes (9): CAT, FBN2, GAA, GCA, GGT1, GUCY2C, ITGA2B, QPCT, TBX1
